Paper: PMC11430885
Source: Rummagene, which extracts columns of genes from supplementary tables. Genes are given as human symbols even where the study used another organism, and not in the table's order.

Column: genes-15-01121.nxml-Table_1-Gene
Genes (10): ACOT11, C8G, CPT1C, FBP2, LPIN1, PLIN2, SCD5, SEC14L5, UCP3, UGP2

Column: genes-15-01121.nxml-Table_3-Sample; genes-15-01121.nxml-Table_4-Sample
Genes (6): C2, C3, C4A, C5, CD4, SLC25A5
